Source: Rummagene, which extracts columns of genes from supplementary tables. Genes are given as human symbols even where the study used another organism, and not in the table's order.

Genes (74): RIGI WARS1 RELB PPA1 HGF MRPL4 TNFAIP6 STAT1 CARHSP1 UBE2L6 ALDH1A1 ELP3 LAMC1 AEBP1 DCPH1 MAPK9 MAP2K1 TMEM167A KRT10 PML HBD COX7C BID NFKB2 DKK3 ARMC1 NDNF HELZ2 NPM3 DDX41 PDLIM4 PEG10 MFAP2 IFIT1 GBP2 UBE4B TIGAR KPNA3 MINPP1 GPC2 TFPI2 IFIT5 LAMA5 NAMPT A2M APP KRT18 UCK2 LAP3 DNPH1 SLC39A14 PHLDA1 GZMK PEA15 MLLT11 ACTBL2 NID1 LPIN1 CYBC1 ICAM1 NFKB1 ARIH1 KRT2 SLC7A1 MT2A SPOCK1 H2AC20 EIF2AK2 RSRC2 FZD7 ERAP1 ITIH2 CPXM1 EGFR
Column: 41467_2025_62405_MOESM9_ESM.xlsx-GrK_VS_CTRL_unfiltered-Ensembl_Gene_ID

Genes (83): ICAM1 ITIH2 SLC7A1 LAMC1 GPC2 MAPK9 LAP3 UBE2L6 DDX41 FZD7 HGF KPNA3 WARS1 MINPP1 ACTBL2 EIF2AK2 PEG10 NPM3 DKK3 PHLDA1 MLLT11 PRKACA CARHSP1 APP DCPH1 TMEM167A CYBC1 DNPH1 IFIT1 CPXM1 NAMPT MRPL4 KRT10 AEBP1 GZMK STAT1 KRT2 MAP2K1 PEA15 LAMA5 H2AC20 SPOCK1 COX7C RIGI EGFR PDLIM4 B2M UCK2 SLC39A14 MT2A TIGAR HLA-A RELB NDNF KRT18 ALDH1A1 BID SQSTM1 UBE4B HLA-B CLPTM1L IFIT5 ELP3 HELZ2 PSME2 SOD2 TFPI2 TNFAIP6 LPIN1 PML ERAP1 GBP2 TAPBP ARIH1 A2M HBD ARMC1 MFAP2 PPA1 NFKB1 NID1 NFKB2 RSRC2
Column: 41467_2025_62405_MOESM9_ESM.xlsx-GrK_VS_CTRL_unfiltered-Gene_Symbol

Genes (109): NID1 STAT1 EIF2AK2 DNPH1 UBE2L6 HGF KRT2 LAMA5 AHNAK HRG SLC7A1 DHX57 GZMK CMTR1 AFAP1 AEBP1 IMP3 NR2F1 ELP3 COMMD2 UBE4B CPXM1 ARIH1 APOA2 CCDC6 AAR2 STX10 GPC2 PML PUS7 A2M PPA1 KRT18 HSD17B7 NAMPT ICAM1 HBD DKK3 MLLT11 MT2A UCK2 SNX5 ARMC1 PHLDA1 LEO1 NPM3 SLC39A14 VEZF1 MINPP1 TNS3 LAMC1 NUFIP2 NFKB1 IFIT5 NFKB2 ASS1 WARS1 IFIT1 PDLIM4 BOD1L1 HMGN1 NDNF TFPI2 LPIN1 MAPK9 EGFR DDX41 LIMCH1 MAP2K1 MFAP2 MRPL4 ERAP1 FZD7 COA4 ITIH2 BID DCPH1 JUP CYBC1 UNC5C CSRP2 KPNA3 IGLL5 RELB ACTBL2 CARHSP1 SSBP3 COIL LAP3 H2AC20 SPOCK1 PEA15 ALDH1A1 TMEM167A RIGI RSRC2 TIGAR KRT10 SERPINA1 HSPA12A FKBP15 TNFAIP6 GBP2 PEG10 HELZ2 COX7C TRADD APP METTL14
Column: 41467_2025_62405_MOESM9_ESM.xlsx-GrK_VS_CTRL_filtered-Ensembl_Gene_ID

Genes (126): LAMA5 PDLIM4 HSPA12A PSME2 LPIN1 SSBP3 MRPL4 UNC5C PUS7 NUFIP2 KRT10 DDX41 HBD AFAP1 NPM3 HELZ2 COA4 LAP3 SLC39A14 ARIH1 AHNAK HLA-A SNX5 IFIT5 RELB DKK3 MLLT11 NID1 AEBP1 DHX57 SPOCK1 C4A TNS3 VEZF1 TAPBP KRT2 PRKACA ITIH2 FZD7 WARS1 LEO1 PHLDA1 MFAP2 NR2F1 PML KPNA3 CYBC1 IFIT1 LAMC1 NFKB1 CMTR1 TFAP2B SLC7A1 HRG TNFAIP6 ASS1 UBE2L6 HMGN1 MAPK9 LIMCH1 CFB COIL A2M MT2A GZMK HSD17B7 STAT1 JUP STX10 ELP3 BID B2M ARMC1 H2AC20 TIGAR CP IMP3 NDNF NAMPT APP CPXM1 ALDH1A1 RIGI GPC2 RDH13 SOD2 HGF DNPH1 COX7C TRADD PPA1 CARHSP1 UBE4B CSRP2 NDUFV3 METTL14 CCDC6 EIF2AK2 AAR2 ICAM1 TMEM167A COMMD2 MAP2K1 EGFR ACTBL2 BOD1L1 SERPINA1 APOA2 KRT18 ERAP1 SQSTM1 DCPH1 TFPI2 PEG10 ZNF185 RSRC2 FKBP15 NFKB2 GBP2 HLA-B IGLL5 ARL6IP4 CLPTM1L MINPP1 UCK2 PEA15
Column: 41467_2025_62405_MOESM9_ESM.xlsx-GrK_VS_CTRL_filtered-Gene_Symbol

Genes (37): YY1 RILPL1 SHC1 AP3B2 ARIH1 SIPA1 APOA2 CPS1 VPS51 MORF4L2 GCH1 NME7 LRRFIP2 UBE4B DVL2 HSD17B7 UNK MMS19 PACSIN2 SH3BP5L KRT9 CFI ERGIC3 HSPA14 GTF3C4 RAB24 NUP58 MCMBP NACAD NUDT4 CYBC1 NAT14 SCYL1 TRIAP1 HIP1R MRPL1 LPIN1
Column: 41467_2025_62405_MOESM9_ESM.xlsx-GrK_VS_GrK_SCH79797_filtered-Ensembl_Gene_ID

Genes (38): RAB24 MRPL1 NUP58 VPS51 NME7 PACSIN2 CYBC1 ERGIC3 NAT14 MORF4L2 MCMBP AP3B2 CFI HSD17B7 APOA2 KRT9 CPS1 NUDT4 UNK DVL2 HIP1R SCYL1 SHC1 LPIN1 RILPL1 ZNF185 YY1 GCH1 SIPA1 NACAD SH3BP5L HSPA14 LRRFIP2 TRIAP1 MMS19 UBE4B ARIH1 GTF3C4
Column: 41467_2025_62405_MOESM9_ESM.xlsx-GrK_VS_GrK_SCH79797_filtered-Gene_Symbol

Paper: PMC12460627
